Paper: PMC2789271
Gene lists read by software from the paper's tables and supplementary files (Rummagene). Names were converted to human gene symbols, whatever the organism studied; row order is not kept.

Column: v1.xml-Table_2-Gene
Genes (8): TGFBR1, TGFBR2, TGFBR3, SMAD6, SMAD1, SMAD5, SMAD3, TGFB2
